Paper: PMC6602790 (part 2 of 8)
Gene lists read by software from the paper's tables and supplementary files (Rummagene). Names were converted to human gene symbols, whatever the organism studied; row order is not kept.

Column: pone.0218858.s018.xlsx-CD19vsmTEC-Unnamed_2
Genes (2250): GALR2 RASD2 CNPY3 ANP32B LTBP1 HID1 GSTM5 PCBP4 RASL11A TMEM178B PDPN SLC35F6 APCDD1 PLTP TYRO3 KIF4A KIF2C H4C3 BEX3 S100A16 WDR86 DGKD CCL25 TEC KLHL27 CTSH SCARB2 SELPLG KCTD14 SPI1 TNFRSF13C XAF1 MYH14 ROPN1L PROX1 SLC66A3 WWTR1 SNAP47 EVC PSAT1 ZNF503 SLC17A7 MFAP3 STX1A DIAPH1 TYW1B KLC4 CARD6 VMAC BMP6 PHF19 SKAP2 FGD3 TICRR PTPN6 SMURF2 LRRK2 KLHL40 RAD1 KNL1 FAM107A ABCA3 FAM219B PIK3CG AURKB SIDT1 SIPA1 TUBA1B MPZL2 SH2D1A PAK4 GALNT11 MDK ZNF273 CD1E GALM KRT5 RELCH H2AC20 PHLDB1 RTN4RL2 MME WRNIP1 PRKCB OSM SCARA3 IGLL1 FCRL2 CD6 SNED1 PLCD1 SLC43A3 MELK NCAPG2 ARNT2 CSTB GPT2 CXCR4 WDR45B GSTM1 KLK12 DSTN MORN1 PIK3CD GPR82 SORBS1 KIF11 DENND1C COG5 RBP5 TPM1 TREM2 CDK1 ST6GALNAC4 ZSWIM8 AGAP3 USP46 ALOX5AP CTNS NR4A2 LCP2 SYNPO2 KLK1 KCNIP3 RAB3IP OCRL SLN STX11 S1PR4 PCSK6 CXCL2 RHOBTB3 MACROH2A2 ARMH3 KCNN3 POU6F1 RELT CD99 PCOLCE NLRP3 AFAP1L2 APBB1IP SLC6A8 KYNU SLC43A1 RNASE1 NFIA TAGAP CADPS PCK2 TMTC4 CD1A DEPTOR CCDC74A COX10 KCNK12 PLXNB2 LY86 MAML2 PIP4K2B TMEM119 GNAI1 ZNF703 TTC22 FCER1G GPR141 PCTP DHFR USP1 POLD1 NFAM1 MISO1 PRDM15 IRF6 CHST2 CDH7 NEURL3 KLRG1 RAB25 R3HDM2 POU4F3 CTNND2 ARHGAP30 CLCN3 TMEM181 GNG8 MAPRE3 CLDN3 APOBR CNR2 CLDN9 XRCC2 PRKCE DDX39A LAMP3 CCNA1 CLEC4C TPPP3 KCNK10 NME8 TNNT2 ITPKB MAF NT5C3B BARD1 RIN3 UNC13D FOXD4L6 BORA PRCP RGL4 FAM53A TMEM132E ZAP70 METTL14 ARHGAP36 COL17A1 CD3D DENND6B FZD5 KRT17 TTC7B CTSS CTNND1 CLEC2B PLEKHB2 IRAG2 NRXN1 CDK5R1 SIAH2 TMEM63B TUBB6 PNOC WIPF1 GPBAR1 ACTR8 AKNA ADGRE5 EME1 TSPYL1 ZMYND11 CADM1 PAX5 ERICH3 H2AX CRYAB MICB RCSD1 DES CDC45 TNNT1 LIMK1 LGALS3BP MAP1B GMIP NFE2L2 APLP1 PLCB2 ADCY7 PIEZO1 FAXDC2 UBE2J1 IL10 CERCAM LIMA1 PINK1 MAP2 CD86 NCKAP1 MCAM RUNX1T1 LDLRAD4 ERBB3 MFAP1 MRTFB MAP1LC3A BNIP3 CCL21 C8orf58 NDRG4 IL18 ANTXR2 PTGR1 IL9R SLC7A11 PRRX1 ASTN2 KIF19 FBXO5 NHLH1 HSD17B4 CHST13 MAP6 XPNPEP1 CUEDC1 TCIRG1 NRTN PDE3B DNTT HMGN2 ARHGAP45 PIF1 TTC7A ZNF385C WWOX EFNB2 FCRL5 FCGR2A TNFSF4 PIK3AP1 IL12RB1 LZTS3 CCDC157 PISD SLC20A2 CCL22 PAQR3 MSN TCHP PALD1 P2RY14 DGKE MS4A6A KRT81 RAG2 LOXL3 AZU1 JADE2 BIRC5 GFRA1 H2AC25 ARPIN TGFBR2 CD4 TMEM98 METRN KBTBD11 FAM177B ATP8B4 DYNC1LI2 TNFRSF12A SOAT1 GPR174 C5orf58 BID RBFOX2 ABLIM3 MEGF11 PAX1 LRRFIP2 CTSC ABITRAM NETO2 KISS1R CECR2 PCP4 CCDC141 RHBDF2 NXPH3 SIGLEC7 MAN1C1 ETNK1 FERMT3 RNASET2 ETV3 MXI1 ITGA7 MYL4 TACC3 CD14 IL6 JCHAIN HOXA9 TJP2 LPCAT2 SIAH1 HSPB8 INKA2 CCNF CSF2RA LILRA2 PALMD HHEX CCR8 RCN1 COBL FRMD1 FCRL1 GPR65 IL24 CLEC7A P2RY10 BUB1 LILRA4 ABCA5 CSTA AJAP1 MDN1 CNNM4 IFITM3 ERC2 CCND3 SCML4 TBC1D1 DOCK10 POLI MRC2 LONRF1 TCEAL4 LRRC10B HS3ST3A1 KCTD3 QDPR PCYOX1 CRACDL EYA4 ATP8B3 KRT31 DYNC1I2 SHB RBMS3 TNFSF12 GPD1 UHRF1 CSF1R TECPR2 CDC50B DDX60L TIGIT NSF FBXO32 SEZ6L DDX47 CD84 VSIR ACO1 SHCBP1 HLA-DOB EGFR MAN1A1 UBE2C CDKN2C CIMAP3 TOX3 IFI30 MCM5 TENT5C NALCN C1QB P2RX2 PNMA8A VWA2 RGL2 LYZ MEGF10 SLC38A5 C1orf198 GZMB SLC9C2 NIBAN3 NCR3 LPAR5 ABCG1 ZIC5 CALHM6 FFAR3 KRT15 CYP26B1 TREM1 CENPK ITGAX NAALADL1 ARHGAP9 IVL RBPMS CISD1 KIFC1 RSBN1L SPIRE1 ENG MANSC1 C4A ZMAT1 ZNF366 GINS1 KRT8 AP2B1 CENPE CAP2 PRKN FHIP1A SPON1 VNN2 SIRPG CREB3L2 POU4F1 CD22 NCS1 TLR10 PXN TMPPE ICAM3 CD82 RNF113A CAVIN4 EYA2 EFNA5 ATP2C1 RNF2 LBR AIF1 BST1 MSH5 ADGRL2 NPC1 MKI67 GTSF1 RAB11FIP3 DOK2 LNX1 CDC42BPA SPINT2 ORC1 PPP1R15A CD1B IQCN LILRB2 MUC15 SMYD1 ABI3 CD2 TOM1L1 PDZRN3 PGBD2 CX3CL1 TGFB1 FHDC1 HRH2 CR2 MYL2 IGSF1 LY9 CD33 RPRM TNFAIP8 CD44 KPNA2 DCK ENTPD1 ICAM2 RGS5 FOXO3 EFHC1 CXCL12 FNIP2 GUSB DACH1 TENM4 AKT1S1 DPPA4 GABARAPL1 PLXND1 CDH23 CAMK4 EZH2 FUT7 TNFSF9 CEACAM21 BEX1 MMP12 CYSLTR1 EBP IL1R1 BMP7 PTGR3 CLIC1 CCDC163 MARVELD3 GCGR MYOG CNN2 FOSL2 BANK1 TP63 MARCHF10 MUC6 TESPA1 MARK1 LAG3 HLA-DMA SOWAHA FGGY KIF21B STARD8 DRC8 PTPN22 APOC1 MORC4 FAIM SSH2 ZNF90 ZFAT TMEM156 PLCXD2 PLEKHG1 DOCK5 IRF4 TTLL7 CLEC4E CEACAM6 ERN1 TULP4 SIGLEC10 ROBO1 PIK3C2B ZBP1 ANG FNBP1L MXD3 PKP1 DPP7 CAPG MCM6 FZD9 HVCN1 STK4 PTPRO TOP2A TBATA ELK3 KIF15 SPTB SNX20 SELL MYL1 FBLIM1 IL4R CDH1 B4GALNT1 FOXM1 TMEM178A UPK3A TCN2 C1QA GTPBP2 MTURN COL16A1 MVK CDC42EP4 ZNF182 KRT2 TRIM58 HLA-DRA C2CD3 CD3E GPC1 ESAM CDKN1C LONRF2 PVR ZFYVE21 BSPRY SDK1 CPAP TENM2 EVI2A CTDP1 GLIPR2 EVA1C KCNAB1 TRIM5 PFN2 CCDC8 SYT17 PTMS TK1 FXYD5 RAC2 FLVCR2 MYCBP2 TMEM245 ZNF804A TMEM102 MBNL2 UGCG MARCHF9 RAI14 ANK1 MXRA7 DMRT2 KCNK17 NTNG2 CD180 SLC29A3 LPXN RUFY4 LANCL1 PLAAT1 MNDA CCL13 CHRNA1 ZNF334 HSD17B12 RNF217 UBXN11 TMEM121 KLK11 MZB1 LZTS2 RPS6KL1 GNAO1 PEG10 DOCK2 PEG3 PRELP INPP1 ARRB1 CA5B MYADM LRP10 IL4I1 ANKRD17 NEMP2 TMIGD3 ARHGAP11B PSEN2 RGCC TMEM106A GNG11 MCUB UBFD1 GIMAP2 SLC25A1 S100A4 SPARC PALLD CFC1 CD209 DYNC1H1 TBC1D10C CASKIN2 TEAD4 CDH13 NUPR1 SCIMP TMC8 BTG1 PSMC6 ITPRIPL1 TPBG PRSS16 CDS1 UGT2B17 CNN3 RAD9A CENPA GYPC ZKSCAN1 UNC93B1 RUFY3 HSD11B2 TMEM71 GNGT2 ATP2A2 DACT2 GFPT2 CSRNP1 RFLNB PDE5A PERP PSMD9 NUCB2 SAMD9 TFE3 LRG1 KCNE3 MUC3A PDE4A MTMR1 AFF3 TP53AIP1 HMOX1 FAM227B SH3BGRL2 PLA2G7 NPW TXK WDHD1 NCALD SHD ESPNL TANGO6 HTR3A BFSP2 C11orf21 DCLK1 LAX1 SMIM18 SMOC1 MYL5 CCDC7 AQP9 MYBL2 ENPP2 YWHAE HUNK STAT3 MS4A14 L3MBTL3 PLEK ACACA POLR3H GFRA2 BPHL TREML1 ELF4 MYL9 CYB561A3 NLRC4 NCOA2 MCOLN2 SYNJ2BP CHGB VSTM2L KCNK3 RPS6KA2 C5 CIB2 ATAD2 CCR1 RAB12 CAV2 TNNI1 MYO15A CD300C PHKA1 CRMP1 NNAT SULT1B1 ABCB4 CLCN5 LEF1 P2RY6 MOB4 SFN PASK FAM163A TMEM150C ZNF726 ARRDC5 FXYD6 PLA1A PLCG2 FCMR CRISPLD1 KLF6 AP1M2 ADAMTS6 SLFN11 KRT18 CD58 PLK4 TROAP AAK1 PECAM1 CCR6 KIAA0040 APP GNS GAS6 SPN MAN2B1 TASL SLC4A8 TUFT1 TNF ILRUN TJP1 SPRR1A PAK3 STAR ZNF730 AKIP1 TRIM29 SNX33 FAM241A PDCD1 NLRP1 TPX2 RASGRP3 ATG14 ARMC10 HSH2D PLEKHA5 SERINC2 CPXM2 KMO BATF RTL8B ITGB7 FCGR2B PUS1 SEMA3B RIPK3 QPCTL SLC7A7 RBP1 PLBD1 DHDDS AK1 ROGDI RACGAP1 RIPK2 MAPK10 ZNF521 VEZF1 CCL24 ANGPTL6 FCRL3 LRRC8C LMNB1 HYCC1 PKP2 PLAGL1 TRIM69 MID1 FGD6 PITPNC1 SNCG ADAM8 MMP9 CASQ2 RAB15 PPT1 ANKRD49 ARIH1 CCDC3 HLA-DRB5 RGS2 ILDR2 VSIG4 WDR76 CLTB GPRC5C KIF1B CEACAM1 TTC8 TPM2 EXO1 DEPDC1B ERMAP GET1 IL27RA SERPINB5 CPNE7 DDR1 RIBC2 LPL GBGT1 IRX2 ARMC7 ERRFI1 SLC9A8 MYH3 AFDN CD3G BTBD10 TNRC6C ALDH1A1 TAF2 MYO18B NCOA3 ZDHHC20 ANKRD29 SPON2 TSEN34 VLDLR CX3CR1 ENO3 USP40 DAPL1 S100B FHL2 GPR161 CSRP2 TREML2 GIMAP1 TMPRSS13 CBX6 COXFA4L2 CD8B CBFA2T2 SLC12A3 BRIP1 KRT6A SLC7A3 SNTB1 RUSC2 NUSAP1 GNG12 NEUROD1 C19orf38 MESP1 NOD1 KIF23 PPP1R16A CXCL3 LAMB3 SLC35D4 GPR137B SAA1 SPC25 ANKRD6 ADGRG5 PRR36 TMC6 DMTN CDC25A IL2RG OTOF SAMD9L NCAPH KIFBP CHRND PKMYT1 KLHL6 AJUBA CEPT1 NOL12 DOCK1 DYNLT1 NFIB CTSB MAL2 ZNF556 PPME1 AMOTL2 CACNA2D1 CEBPD COX7A1 SLC5A3 CDH2 SEMA7A TCF7 PHLDA3 DTX1 LRRC25 TMPRSS6 ERCC6L CLEC10A AMOTL1 RNF150 YPEL2 ATP6V1A COTL1 NFKBID PTPN7 MTDH GAL3ST4 SERPINF2 IL16 NKD2 ACTA1 LRRC14B TBC1D24 SLC2A6 VPREB3 ARHGAP4 CARD10 FXYD3 SETD7 FKBP11 HCAR2 RRM2 FAM120B REXO2 FST MS4A8 S100A13 ALOX12 LAIR1 ZNF813 CDT1 MSRB2 KDM3B ENAH CALML5 ASAP2 HAUS1 GAPT ARHGEF17 PSTPIP1 NPNT CCL28 ASPHD2 RASEF LILRB1 SVIL NXN RAB31 MS4A4A TSC22D1 TRIM36 THEMIS2 TRPM8 CDC42EP5 GPR31 DAB2 TTC24 MARCHF5 AP3M2 CBLC TMEM255A ICA1L SOWAHC PPP1R18 PLVAP PPFIA1 MRFAP1 PPP2R5A OSBPL1A KCNE5 MOCOS NCAPG LAPTM5 FBXO43 KIZ CD200R1 GPR68 HIPK3 PITRM1 TUBB2B CARMIL2 CIP2A NR5A1 FEZ1 SLC2A3 ARHGAP29 DMPK CD226 RHOG ADPRH APOE WASL ALG1 UCHL1 ANK2 RFTN1 GZMA CD79A PDGFB NAGS CCL17 CD163 VCL SPART SMARCA1 DRC11 RHEX LILRB3 MCM2 ZNF77 CSH2 FGD2 P2RY13 TFEC CD248 EGLN3 MILR1 CLEC5A PITX3 ANXA8 ERCC2 RB1CC1 HSPA4L FBXO2 IFI27 CCL18 POPDC1 KIF18B PTPRT GPR160 NCKAP5 NELL1 ANKRD65 IGFBP5 PGF ULK4 TIPE3 FAM222B PPP1R1B SMC2 IL12B MEI1 PCLO NIBAN2 GOLGA8A MYH8 CDH3 ITM2A NRROS CLEC18A SPTBN4 CDC20 NEIL3 SCARF1 PRSS57 FCGR3B CARD11 SOX5 GPR132 CXorf38 GIMAP7 GOLM1 NOD2 LY75 MYO6 BTN2A2 NMT2 LGALS2 MBOAT4 CTNNA1 KRT14 FOXP3 NLRP7 LACC1 GPSM3 PKDCC TDRD10 ALDH4A1 ERLN UNC79 DPF3 CD300A SLA2 RAB26 MYO3B GRB7 ARHGAP11A SLC46A2 CEP126 AMZ1 HMGCS1 SPA17 JUNB SLC12A8 EBI3 MCF2L TMEM273 DLG2 CHDH AASDH SOWAHD IRF9 SDS NPFFR2 EPB41L3 CPA3 CAPN6 UTP14C TMEM52 PCED1B KCNN4 ADAM28 CD80 OLFM1 H1-5 PRKCD HOXB2 CD207 IGLL5 ASGR1 FCHSD1 IGSF6 NEBL SRGN ELMO1 SLC25A4 HBP1 COL26A1 A2M TMEM65 CERK TXNL1 GTSE1 KLF5 CYTH4 PAM CKB DYSF GADD45B FATE1 LKAAEAR1 PCLAF DNMT3B CLEC4A KLF2 TM6SF1 PRTN3 TNFRSF4 MOXD1 SOX2 LDLR TYROBP SH3BP4 CETN2 ZNF57 HMGB2 HES6 LYL1 CRYGS PRDM8 ZNF750 CXCR3 KIAA1217 ULK2 CYP2E1 ANKRD24 CR1 AP5Z1 CLU NEK2 MICA CD53 PHYHIP ALDH3A2 AP3B2 TMEM132A ARHGAP25 LARP6 ZDHHC1 HLA-DPA1 TSHR ZSCAN31 GTF2IRD1 PLIN5 APOBEC3A CD55 ASCL1 UQCR11 PACSIN3 TBC1D30 PABPC1L ADPGK ZNF799 ADPRHL1 ARSG SPC24 RASD1 TFEB CYBB RNF185 DBF4B KLHL35 DPYSL3 CYB5R2 SYBU DENND2B ACP5 SMPDL3A CCR4 TNS1 GAS2 SLA TANC2 PPM1F MPDZ EPHB3 TRNP1 TNFSF8 THY1 FUBP3 KAZN CTSV PI3 DUSP4 SH3PXD2A CNTRL PSMB11 FBXL2 C11orf96 PRR11 RAB14 CXCL14 EXPH5 GMPR PAXIP1 ATP11A TFDP2 FAM13C SIGLEC14 HAO2 BTAF1 SRGAP1 ZNF280D CRIP2 TSC22D4 MTCH1 ADAT2 FCRLA HOMEZ LHFPL2 TNFSF10 NCF2 SIX1 AASDHPPT MB SEMA4D RAPGEF1 RFPL4A HAVCR2 BCAT1 LIG1 ARC HK3 NLRC3 ZNF426 SAMD3 RFWD3 GPM6B CLIP3 ATP6V0D1 GPC3 ANKDD1A EMC2 KCNK1 ATF7IP2 MPP2 CPE RGS14 LAT2 IL2RB RCHY1 MDFIC AIM2 ABHD15 PIK3R6 HSPB3 ZNF527 RIOX2 BLZF1 TACC2 PTGS2 ZNF624 FANCB DHRS9 VAV3 RPAP3 GNL3L PTPN13 ID4 NEURL1 MEIS1 DEPP1 TNNI2 LRP3 CALD1 CEP128 RESF1 CTSW ACTR10 CASP9 GPA33 NFIC IER3 ARL15 PHLDA1 ARHGDIB SNX7 IKZF1 SP140L TAF1A SLC30A9 CDCA3 CD19 KNTC1 PJA2 CNTN4 PPP1R16B PARP15 MAPK8IP2 FLI1 MAPT CELA3A IKBKB ACP3 FCRL4 CYTIP COL8A2 FMNL1 IGFLR1 FOLR2 ACTN2 ADGRG6 KRT19 ADA2 PEX5L CD151 GADD45A TSR1 DCLK3 MYO1D GFOD1 DAPP1 IGF2 ENDOV NFKBIE TIFA GBP5 ENPP1 RGS19 C4B LTA ACRBP MOV10 PTPRF GNAL GLA CFAP263 CDADC1 PRRG3 SUSD3 CMTM4 MYO10 LBH CLEC12A TIFAB CCL3 ZNF142 ISG20 PRRG4 EDEM1 TMIGD2 SLC7A6 HS3ST3B1 LCK ASF1B TBL1XR1 GPR183 GINS4 MYBPC2 RECK SHF IL10RB ERBB2 MYZAP FAM114A1 DBNDD2 SBK1 ZNF331 TMPRSS3 SLAMF7 S1PR3 PPM1H ITGB8 SKAP1 S100A14 PRDM1 EYA1 IGFBP2 MIMS2 LAMP5 NCR2 APOBEC2 CCL4L2 GPR55 MROH1 SIRPB2 GRK2 DGKA DEF6 CDC25C FRMD3 PSMB5 CCDC110 CCDC71L FCN1 AP1M1 PEMT TOX2 RNF43 MTUS1 SYN2 ALOX15B ACAT2 IGF2BP3 IKZF2 GAA STAB1 ARHGEF12 ATP6V0A1 SH3RF2 KALRN ANPEP RGS18 RSPH1 TNNT3 ARHGEF1 ZNF700 EPHB1 HRK HIGD1B RTN1 CD79B TMCC2 IL10RA CTH HLA-DPB1 XCR1 CD48 SLC16A7 RABEP1 LRFN1 RBM24 GRIN2D NYAP2 TCL1A ARHGAP15 SLFN12 CALML3 CORO2B CAV1 SCOC CDC6 FBXW11 CD69 PHEX WSB2 FBLN1 LIMCH1 SLC32A1 LST1 ATP1B1 EDARADD MFN2 PLEKHA6 SLC12A9 LCA5 CCL19 PRKCI ANKEF1 ZBED2 CALU PTER IFITM2 PRMT6 KCNQ2 TTI2 LPAR6 SLAMF1 RASGRP2 PDLIM3 HIPK1 PSTPIP2 GPR34 KSR2 SLC16A14 PAX9 PLS3 LGR4 GPR37L1 CD37 SSX2IP ANKRD44 CLEC2D NEDD4L CCDC69 TRIM55 SIT1 SMIM24 ENPP6 SIRPA PALM NDUFV3 HCST YBX3 SLC37A2 TRAF3IP3 JAML EFCAB13 SLC16A13 IDO2 ABI2 SLAMF8 PRXL2A UTP3 HLA-DRB1 HEMGN TRIQK KCNH6 ADORA2A GALNT6 BRCA2 NEB DAG1 ST3GAL1 C1orf162 ERCC6 MS4A7 ZNF516 GFM2 SAMD12 NRCAM RNASE6 TGM2 MEIS2 SGPL1 UBTD2 HCAR3 HSPB1 MAP4K2 NAAA RGS1 LOC102724250 PARVG VDR SIAE TSC22D3 SEMA3A CPVL LAMA5 MYL11 CD83 SCNN1A SBF2 LIPC TLE2 ST18 DRC3 PITHD1 CASP10 MAP7D2 PAPLN CYP2U1 SMPD3 LURAP1L RGS12 LTB CYP1B1 DEPDC7 TPST2 NBEAL1 FAM168B KDM5B CASZ1 C12orf75 CAMK2B TARS3 PAPSS1 INF2 SIGLEC6 BAIAP3 NHLRC2 INSM1 PLD4 PARD3B C14orf132 ZNF418 LILRB4 RAB8B IL27 TJP3 DOK1 TIMD4 RPIA CD8A CEP192 GDI1 PSORS1C2 CORO1A MCC DNAJB4 MIB1 ZFHX4 UBASH3A DYNC2LI1 C5orf24 ZMYND10 HCLS1 GIPC3 CD36 CGREF1 AKAP7 NFIX NTNG1 COXFA4L3 E2F2 KIF1A RAB2A ST8SIA4 UGT3A2 MAPK8IP1 DSE ARPC1B GPR18 HS3ST1 COQ9 PRAM1 GZMM ATP2A3 SEC23B RAB36 AOAH MAP7D3 ANKLE1 NDRG1 CCR5 CD40 CDCA2 FZD3 FOXG1 CLSTN2 LIFR ITGB2 C3AR1 DUSP14 MAL FLVCR1 CTSG CTSZ CRLF3 MCTP1 GDF1 FBXO16 RGL1 BHLHA15 NBPF1 PCP4L1 RIMS2 OPRL1 SLC15A4 CTTNBP2 MTBP CGAS HTRA3 PPP1R17 ACY3 NOP2 CSDC2 MS4A1 GIMAP8 SCARB1 H1-0 HLA-DQB1 RAMP1 NCF4 NRIP3 BTNL9 TADA2A PADI4 SQSTM1 LMO3 ATP2B2 KCP CFP FRZB VAV1 CCNB1 RIMS4 ZBED6 PIM2 STX12 PIM1 CCR2 DPEP2 SYNGR2 PDLIM1 CCL3L1 SIGLEC1 SLC17A9 SLIT3 GPR171 TNNC1 MTFR1L DUSP26 IRF5 SPAG6 OASL CST7 TMC4 BAIAP2 USP45 EVI2B DLGAP5 TYMS RPS6KA6 EMC10 ABCA6 KIF3A WDR37 CDCA5 BLCAP EPCAM GNB4 TMEM154 PRSS8 GRAMD2A NAT1 OSCAR RYR3 GYPE S100Z CD300LF MBNL3 CXADR SIGLEC12 SOD3 ADGRV1 CD300LB G0S2 AXL LMCD1 FMNL2 FERMT2 NFKBIL1 INA LDOC1 IFT70A CDKN2B SAMD14 XYLT1 LMBR1 PDPK1 KCTD10 NCOA7 PKP3 PON2 DUSP2 CACUL1 NIPSNAP3B ZNF575 ACTC1 CIITA CCDC50 WAS PSD4 CASS4 CRACD PTPN3 HPGDS PLXNB1 EXTL3 CD101 FNDC3B ZNF519 TNFRSF13B SMG6 SP140 DTX2 PDE1A TRABD RPS23 ICOSLG TRPV2 ZBED3 SHISAL2A PTK7 DSP ZNF101 MEFV SPX TNFSF11 CDK16 CD27 CCNA2 H3C2 CCL4 FLT3 NKG7 C17orf107 IFNAR2 STMN2 SLAMF6 CHST15 L3MBTL4 TGFB3 MAST2 S100A12 GPR84 RBM47 UBIAD1 MYOT LGMN SIGLEC9 GK5 OSBPL7 DST DTL GLI3 PRSS23 PSMA2 COL13A1 MERTK YPEL4 SYNE3 NFATC1 CNTNAP2 KANK3 CBR1 KRT1 GTF2E1 SIX2 CLEC1A PRKCQ CLDN4 DCP2 TLE1 ZNF846 NR2F2 SLC1A5 ZBTB5 PLA2G4F PGD MICALL2 RTL8A HLA-DQA1 DCAF16 TLR8 POU2F2 ASPM VMO1 RAB42 RAB11FIP2 FGL2 CD38 CSK HBA2 GLIPR1 TAGLN3 NRGN WDR11 ZNF638 DNASE1L3 ARL11 TIMMDC1 TUBA1A LRRC43 SDC4 SLC16A5 ITK SCAMP1 CRABP2 CRYZ MYO18A SASH3 MATK MYCL TSSK6 CFAP298 TNFRSF1B GPAT2 SLFN12L POLQ PRF1 CHRM4 B9D1 ESYT1 CRTAM PARD6G SUV39H1 FKBP7 SLC38A8 CSH1 CDCA7 SPOCK1 FOXN1 FOXD4L3 HSBP1 DPY19L3 GPX2 ZFYVE28 KIF20B SEC14L2 NCKAP1L TXLNB MYO1G EAF2 C9orf40 NR4A3 FUOM PHRF1 FEN1 PKN3 FABP6 JAK3 GNA15 PPFIA3 FCAR PLIN2 PTCRA CKAP2L BCAR1 AIP CTLA4 TNIP3 PLD3 SLC5A6 PHACTR1 CYB5R1 PTK2 AP4M1 ADA RAD51AP1 BCL2A1 PLXNA4 CENPF ERP27 BDNF PTAFR CKM AIRE MYBPH TEF PLEK2 STK17B PLEKHG4 KRTCAP3 CCDC15 ZNF385A GRAP TLCD4 TRIM72 MPEG1 SHISA4 ZFP90 UNC5A PRR5L LGALSL ZNF106 CCRL2 TIPE2 CLEC18B B3GALT5 STAP1 CITED4 MACC1 BLM RIMS3 GEN1 CTSE MARVELD2 DENND2A ITGAV BMI1 SUSD2 P2RY8 CD7 CCND1 CDCA8 PPP1R27 CCDC152 AOPEP CXorf65 FNDC5 STXBP1 ATOH8 CYBA SEMA6B ATXN7L3 ELOVL1 TRAT1 LDB3 RASGRP4 RUNX2 CERS4 LACTB2 FAM131B MTF2 PCBD1 KLHL41 ORC6 TTK MYBPC1 PLA2G2D IRF7 SPATS2L ALKBH8 CXCR5 KLRF2 RASSF2 LPAR3 SMPX IL3RA SNX22 WDFY3 TRIM2 CXCL13 ADAP2 FGFR3 LIMD2 C11orf16 BRI3BP RTL8C TMEM176B PKHD1L1 SEMA6A LCP1 EMP3 EXD2 NIN TP53I3 CYBC1 FAIM2 PIAS2 TLR7 CD247 FCGR3A CDC42BPB PPM1E SORBS2 STARD10 ADGRE2 ALDH1B1 MAP3K8 PPP1R1C LDLRAD3 CHGA ITGAL BCL2L14 MYO1F TCEAL7 CRACR2A PCMTD2 CUX1 ODAD2 TNNC2 RNF26 CMKLR1 KRT86 CD52 FPR3 PGAP6 RAB33A CETP PAG1 BLK ITGA3 PRR29 NKIRAS2 HMMR RUMY2 YOD1 OCLN TOX DYNLT3 RASSF5 TASOR2 DNAAF3 SLC25A19 HIC1

Column: pone.0218858.s018.xlsx-CD123vsCD19-Table_S4_2_List_of_significantly_FDR_0_05_differentially_expressed_genes_log_FC_1_between_CD123_cells_positive_logFC_and_CD19_cells_negative_logFC; pone.0218858.s018.xlsx-CD123vsCD19-Unnamed_2
Genes (230): PDZRN3 RHEX DPY19L2 SERPING1 ZNF704 CTH EVA1C CFI TGFBI CD4 KCNA5 TSHZ3 COL24A1 GARNL3 ZNF14 SLC7A5 DACT2 SERPINF2 RASD1 CLEC9A MYL1 CBX6 RNASE6 LTK TMEM178B SLC15A4 CDH4 SLC12A8 PLAAT3 SULT1B1 LILRA4 ENPP1 C10orf105 COL26A1 CDH13 NDRG1 EMID1 IDH3A CLIC3 PPP1R14B NKD2 SUSD1 COL16A1 TIFAB KISS1R ADAD2 NUDT11 EGLN3 CECR2 NOXA1 S100A6 RTL8B EPHA2 TIPE3 TMEM204 UGCG SIRPB1 CDH1 SLC16A14 GAS6 IGLL5 ENPP2 FES SELPLG MYH8 SHD DNMT3B LAMP5 RTN4RL2 IRF8 RUNX1T1 SLC6A12 PTPRS CD79A ATP6V1G2 CCR2 MATN2 PLD4 STK33 FNDC5 LRRC26 CD300A CDYL SEZ6L VWA2 ZNF556 RET PACSIN1 CXCR3 MAPK8IP1 JAML LURAP1L NDST3 PHEX APP PLXNB2 TCF7 SMIM5 OTOF PLAC8 ASIP NIPAL1 LRRC25 BSPRY BAIAP3 RASL11A FHIP1A RPS6KA4 CD36 CST3 AJAP1 INA EGFR EYA1 PARD3B TMEM255A AMIGO1 CTSG KIAA1549L CORO2B MANEAL ZFP37 OPN3 ST3GAL4 RIPK4 RIC3 KRT5 ATP13A2 HIGD1A KCNJ15 GPR183 PPP1R26 MYBPH SAMHD1 KCNK1 GPM6B MAP3K21 P2RY14 PALD1 ALOX5AP SARM1 FCER1G GRAMD2A TYROBP ACTA1 LCK TACC2 CHAC1 CD300LB FLT3 GZMB KIF21B KIRREL3 DAB2 PTPRE BAIAP2 SOX9 PAPLN GIPC3 PALMD FXYD6 LGALS2 NME8 PLVAP SLC35F3 ESPNL SCARB2 CD93 PCLO CPVL DNASE1L3 TNFRSF21 TPM2 SLC9C2 ITM2A IL3RA RGS18 LGMN FCRL6 RUNX2 SLC46A1 MAPK10 CELSR2 MPEG1 DAB2IP LILRB4 B9D1 SULF2 SERPINF1 PPFIA3 ITM2C CD248 MAP1A NCKAP5 MCOLN2 PI16 CLEC4C ZNF366 CD3G ADGRG6 SCT S100B RAB7B CEP70 MYCL LRP3 FBXO16 SMOC1 PLXNA4 DEFA4 SLC4A3 VLDLR ERBB3 ZFAT POPDC1 IRF7 P2RY6 XCR1 SLC24A4 RPRM TSPAN13 CSF2RA MNDA DRD4 PTGDS CDH23 LONRF2 FFAR4 KCNK10 TYMS

Column: pone.0218858.s018.xlsx-CD123vsCD141-Table_S4_3_List_of_significantly_FDR_0_05_differentially_expressed_genes_log_FC_1_between_CD123_cells_positive_logFC_and_CD141_cells_negative_logFC; pone.0218858.s018.xlsx-CD123vsCD141-Unnamed_2
Genes (105): EYA1 TC2N UGT2B17 CCND1 BCL7A CD36 AJAP1 NUDT11 SCARB2 MS4A14 ADGRL2 MAGED1 TNFRSF13C TP63 MYOG CELSR1 NT5E CDH13 DNMT3B HRK SLC23A1 CPNE5 FCRL2 ZDBF2 IL3RA ITM2C UGT8 SLC15A4 S100A10 FAAH2 APP MAGI2 DDX60 PPP1R26 ZNF175 NR5A1 CFAP263 NCR3 MYH8 BMP6 LONRF2 LMNA PLD4 GAS6 RASL11A COL18A1 RAB32 C14orf132 CFAP184 ID4 SOX5 LILRA4 LURAP1L STARD13 SARM1 CERCAM TMEM67 KIF19 RUNX2 MAP1A KRT79 SMKR1 NOXA1 LILRB4 FCRL4 B9D1 PDPN RTN4RL2 FEZ1 IL9R TLR7 CYP4B1 LIPG TNIP3 MS4A1 TCF4 TNS1 PPFIA3 KCNA5 KRT5 SNCG S100B ATP13A2 ARK2C TM4SF1 KRT1 CST7 CLIP3 DAB2 ZFP37 DNMT3A PFN2 IL24 EVA1C RAPGEF5 SLA2 ZFAT NTNG1 ATP6V0A1 LILRB1 ZFP36L2 EYA4 STEAP4 KLHL33 PLCXD2
